Paper: PMC7066173
Gene lists read by software from the paper's tables and supplementary files (Rummagene). Names were converted to human gene symbols, whatever the organism studied; row order is not kept.

Column: 41467_2020_15155_MOESM4_ESM.xlsx-Summary_mutation_v9_combi-genes
Caption: Several recent studies have revealed the heterogeneous genetic landscape of Wilms tumours1**2**  Supplementary Data 2
Genes (88): MAD1L1, KRTAP10-6, XDH, PLCB3, SMARCB1, SYNE1, ASXL1, CRACD, CYTH1, ZCCHC3, SALL1, ACTB, MRI1, MPST, TUBGCP3, PRAG1, CACNA1B, NEFM, PARD3, ZYG11B, MAP3K6, SLC22A17, PYGL, AMER1, SCN1A, RERE, DGCR8, ARHGEF4, CDH23, TRAPPC3L, PIGO, PLXNA2, CHEK2, CNTNAP2, HDAC7, OR8G5, FADS1, SIAH1, POTED, DICER1, HSF1, DROSHA, CRYGC, REST, CCDC88A, NF1, MBD3, PNOC, ZNF517, H4C12, GLI2, CCDC110, SPTBN5, MUC4, MUC19, HOOK2, PMEPA1, H3-3A, KRT10, ALPK1, WT1, MYH11, CRLF1, PTTG1IP, CENPB, CYP4F12, PTPN12, MUTYH, DIS3L2, BUD13, ADAM29, SPTB, GMPPB, GOLGA8S, TSPAN32, CTNNB1, DEPDC1, EP400, MLLT1, DCC, KIFC2, MYCN, PRODH2, PRAME, RBM14-RBM4, TNRC18, PLEKHH2, HDAC2

Column: 41467_2020_15155_MOESM3_ESM.xlsx-E51-Unnamed_0
Caption: that the tumour organoids generally resembled the parental tumour tissue (Fig. 2a; Supplementary Figs. **1**)  Supplementary Data 1
Genes (137): DDX52, PLOD1, SETBP1, LPIN1, TIMP3, NOVA1, COL3A1, PTBP3, IGFBP2, NTPCR, NPY, DOC2B, EDNRA, IGF2BP3, STXBP6, GABRB2, H1-10, SCUBE3, CCDC80, MYO1E, HOXA10, CDKN1C, APBB2, LHX1, CLMN, AKAP12, GALNT13, NREP, TENM3, GPR155, NTRK3, LRP4, APCDD1, ROBO1, EMX2, NCAM1, FZD7, SLC22A17, CTHRC1, NKAIN4, TFAP2A, MAP1B, UCHL1, FREM2, SEPTIN6, THBS4, AKR1B1, ENC1, TANC2, FBN2, GDNF, TCF4, PCSK5, TSC22D1, RBP1, PLCB4, NAV1, PAX2, ADAMTS9, VIM, NEBL, TAGLN, GFRA1, MDK, TUBB2B, ROR1, NAV2, TMEM59L, HOXA11, RBFOX1, B4GALNT4, NFIX, OPRPN, FAT4, ALCAM, ADGRG2, GAD2, MYCN, ATP12A, RDH10, SHC1, A2M, COL8A2, SEMA3A, CADM1, FSCN1, KIZ, FARP1, HOXA9, DCLK2, MAP4K4, ALKAL2, SPARC, MEST, COLEC12, NRN1, STMN1, COL1A1, LTBP4, SLIT2, HOMER2, SIX1, HOXB3, SH3KBP1, AXIN2, CD74, ZNF503, SLC12A2, COL5A2, KCNIP1, THY1, PXDN, LYPD1, SP5, HNRNPH3, RASSF3, PRAME, VWC2, CCND2, CDH13, CRLF1, PCDH7, RET, PXYLP1, CXCL12, ANKRD50, SBSPON, LEF1, KIF1A, RAB11FIP2, CD200, COL5A1, SNX5, FMN1, BMP7, SLC26A7, DACH1

Column: 41467_2020_15155_MOESM3_ESM.xlsx-3-Unnamed_0
Caption: that the tumour organoids generally resembled the parental tumour tissue (Fig. 2a; Supplementary Figs. **1**)  Supplementary Data 1
Genes (48): COLEC12, FSCN1, MMP2, DKK1, CCN2, APCDD1, DST, CAV1, S100A6, PMP22, MARCKS, TNFRSF19, TAGLN, NES, MCAM, ZBTB20, ANXA2, FILIP1L, AMOTL2, TAGLN2, ACTN1, DKK3, AHNAK, TSC22D1, L1CAM, FHL2, S100A10, FN1, TNFSF10, TNC, HEG1, SPARC, VCAN, HBD, LOXL2, THSD4, CREB5, NPY, AKAP12, PLAU, ADAMTS5, TGM2, RRAS, SNAI2, KLF6, SMURF2, CLDN1, TIMP2

Column: 41467_2020_15155_MOESM3_ESM.xlsx-4-Unnamed_0
Caption: that the tumour organoids generally resembled the parental tumour tissue (Fig. 2a; Supplementary Figs. **1**)  Supplementary Data 1
Genes (173): CALD1, ARHGAP29, GAP43, PRRX1, PCDH18, PTX3, MARCKS, COL1A1, STOM, MAGED2, IGFBP7, DLC1, HMCN1, FRMD6, COL6A3, HIC1, BGN, RAI14, EMCN, NID1, ANXA1, RBPMS, CRIM1, FAT1, FJX1, IFITM3, DST, LOXL2, IGF2, MYL12A, SMIM3, NFIC, PCOLCE, DCN, OSMR, ENG, TWIST2, COL4A1, TUBB6, NEFM, NFIB, EMP1, G0S2, CDH11, TNFRSF21, CDC42EP5, ITPRID2, PEA15, FSTL1, MYOF, OSTC, PDLIM5, TMSB4X, THBS2, GNG12, BMERB1, COL3A1, PAMR1, TNFRSF10D, NES, NID2, THY1, TPM4, CYTH3, BMP4, CCL2, NR3C1, ARHGAP18, VCAN, C1orf198, TCF21, NT5E, INHBA, RTN4, LUM, ADGRG6, SDC2, SEC24D, ITGA8, EPS8, SEPTIN11, EDNRB, COL6A2, RSPO3, MATN2, LAMC1, MGP, MAN1A1, SFRP2, GNG2, TWIST1, PELO, SRPX2, RARRES2, CDC42EP1, S1PR3, IGFBP4, SPTBN1, TPM1, EMILIN1, CLDN11, LMO4, TMSB10, EGFR, PTN, NQO1, FAM114A1, ZYX, GPC3, LIFR, TRIL, PAG1, TMEM158, LOX, FILIP1, FN1, ACTA2, RBMS3, TGFBI, SERPINH1, ZEB2, CPE, PEG3, PELI1, GUCY1A2, MMP11, PRSS23, PDGFRB, PEG10, SERPINF1, LHFPL6, SFRP1, THBS1, COL12A1, COL6A1, LOXL1, PLAT, SPRY4, A2M, RHOBTB3, COLEC12, RERG, ITGA1, POSTN, TFPI, IFITM2, LGALS1, OLFML3, NR2F2, SFRP4, SGK1, SERPING1, FRZB, EVA1B, DRAM1, RAPH1, COL8A1, EPAS1, ICAM1, NR2F1, HOXC10, ZCCHC24, ANXA2, FERMT2, PDGFRA, FLT1, ANGPT2, NAV3, DDR2, GSN, BMP2, CD63, DSE

Column: 41467_2020_15155_MOESM3_ESM.xlsx-E101-Unnamed_0
Caption: that the tumour organoids generally resembled the parental tumour tissue (Fig. 2a; Supplementary Figs. **1**)  Supplementary Data 1
Genes (292): FHL2, SERPING1, SLPI, TACSTD2, ARHGAP29, LRRK2, CTXN1, CTSA, RTN4, GPRC5B, TUBA1A, CDH16, STMN3, TMSB10, EMP3, SHH, S100A10, PLAAT3, S100A6, YWHAB, HTRA1, GPX3, MT2A, LAMP2, MAPKAPK3, RETREG1, XKR4, LIF, SCTR, CD59, DAB2, KIF12, CYP1B1, CNDP2, DBI, GPC4, DYNLL1, SH3BGRL3, MT1F, BICC1, LEPROT, VAMP8, MAP3K12, SQSTM1, SEZ6L2, WWC1, CFI, TNFRSF12A, CRYM, PTTG1IP, MYLK, ATF3, GLS, KCNJ15, GNPTG, WEE1, C3, KRT19, PPP1R15A, ALPK2, TNFRSF11B, TFPI, MET, ITGB6, FILIP1L, SIRPA, ITGB8, MYADM, LRRFIP1, CLDN3, AP2M1, CAPNS1, S100A16, NTRK2, SOD2, UGT2B7, KLHL13, SERPINE2, APP, SPNS2, CDC42SE2, GPRC5C, C19orf33, S100A9, NFKBIZ, NDUFB2, AGRN, NICOL1, ZBTB20, HIF1A, PPP1R1A, CCL2, POLR2L, PRDX5, L1CAM, IRX5, LAMP1, LRP10, NPC2, SYNE1, FOSL2, ARID5B, SAT1, TPM1, PCSK1N, AMIGO2, DCBLD2, CD44, VCAM1, CYS1, CXCL2, HLA-B, CTSC, CTSD, CST3, S100A1, NCOA7, BCL2L1, WFDC2, COX6A1, S100A13, FTH1, CXCL3, TSPAN8, RNF19A, MAL, SSR4, ADAMTS1, EDF1, SLC26A2, PKM, ITGA3, UBL5, TAX1BP3, DCDC2, TM4SF1, LAMC2, SLC34A2, SLC12A1, COL18A1, MYL6, CPEB2, SLC25A39, CLDN1, CD81, CNKSR3, ODC1, CLDN10, MMP24OS, MGLL, HSP90AA1, UQCR11, AIF1L, CDKN2A, SPON1, PPP2R3A, ITM2B, KRT7, MAOA, RHOC, EML1, MUC1, SOD3, FOLR1, TSPAN1, SPOCK1, COBLL1, LGALS3, VCAN, SLC3A1, RHOB, PAX8, CITED2, ANXA1, NDUFA13, PYGB, CCN2, NNMT, PROM1, CREB5, GSTP1, EZR, CXCL8, LMNA, CCDC198, PSAP, CD151, ANXA2, CCN1, ISCU, SPP1, CDH6, RNF144B, COL4A2, NAPSA, PIGR, RAB13, PHKG1, LCN2, CYSTM1, SNX10, TIMP1, MT1E, TNFSF10, PLEKHA1, ATP6V0E1, COXFA4, HBEGF, IMPA2, TMPRSS4, HNF1B, PLAU, SDC4, MYL12B, FXYD2, C12orf75, IRX3, ACSL4, AHNAK2, MYOF, PDZK1IP1, IGFBP7, DPP4, GLRX, ABCC3, HLA-A, FOSB, CITED4, CXCL1, MITF, CIB1, CYBA, HLA-C, ANXA4, ATP5F1E, FOXC1, TCIM, PON2, UQCRQ, RND3, FGFR1, HS3ST1, ELOB, KLF6, CLDN2, LTF, ERFE, ANXA5, ABCC4, GRN, NAPA, MMP7, HLF, GMDS, ADGRG1, CRYAB, LGALS1, ATP6V1F, CAV2, GALNT14, HLA-DMB, ATP1A1, COL4A1, PLAAT4, TMEM205, SYNE2, APOL1, HIPK2, SGIP1, GDF15, UGCG, TMEM139, CYP27A1, CA12, EMC10, BIRC3, PVR, SCIN, CLU, CD24, RBPMS, ARSD, CD63, KCNJ16, ATP5MK, LDHB, GPX1, MICOS10, OCIAD2, NEU1, PPDPF, MSN

Column: 41467_2020_15155_MOESM3_ESM.xlsx-5-Unnamed_0
Caption: that the tumour organoids generally resembled the parental tumour tissue (Fig. 2a; Supplementary Figs. **1**)  Supplementary Data 1
Genes (75): MECOM, JUN, COBLL1, TFCP2L1, HLA-DMB, UGT8, SLC12A1, BBOX1, SLPI, CDH3, SECTM1, TFAP2B, LLGL2, LDHA, ERBB4, TMPRSS4, CLMN, KCNJ1, WFDC2, CIT, MRPS6, PTP4A1, CLU, SLC5A3, MUC1, LY6E, IVNS1ABP, PAPPA2, NCOA7, ACSL4, HGD, SCNN1A, CYP1B1, VAV3, LTF, IFITM2, NQO1, FOS, ADGRF1, CDH16, TMEM213, CFI, AKR1C2, VWA1, WEE1, HLF, TSC22D1, EMP1, CPVL, CPM, PIGR, TSPAN8, ARRDC3, SLC16A5, SASH1, ITGB6, TIMP1, S100A9, FOSB, CA12, CLDN3, CHPF, KLF5, CAPN6, APOL1, CD74, AGR2, CLDN7, PPP1R1B, ATP1B1, ALDH2, SBSPON, BCAM, CYS1, TACSTD2

Column: 41467_2020_15155_MOESM3_ESM.xlsx-6-Unnamed_0
Caption: that the tumour organoids generally resembled the parental tumour tissue (Fig. 2a; Supplementary Figs. **1**)  Supplementary Data 1
Genes (46): CLDN19, ID2, ALPK2, TGFB2, LAMA1, S100A1, CXCL14, ADAMTS1, C3, SGIP1, FHL2, NTRK2, PROM1, KCNJ15, SLC34A2, UGCG, SYNE1, SERPING1, CDH6, SERPINA1, AMACR, TNFSF10, FGFR1, CYP24A1, PDZK1IP1, SLC3A1, TNFRSF11B, GDF15, GPX3, CYP27A1, CLDN2, SLC6A6, MRC2, ANXA4, TFPI, NAPSA, VCAN, TMEM37, CTSC, C1S, SOD2, SYNE2, VCAM1, CCL2, GPRC5B, DEFB1

Column: 41467_2020_15155_MOESM3_ESM.xlsx-7-Unnamed_0
Caption: that the tumour organoids generally resembled the parental tumour tissue (Fig. 2a; Supplementary Figs. **1**)  Supplementary Data 1
Genes (48): MARCKS, FXYD6, SOX4, TPM1, TUBA1B, TUBB, TUBA1A, MICAL2, DCBLD2, ARL4C, AK5, MT1E, OCIAD2, ADAMTS5, MCAM, TNFAIP2, RHOBTB3, CMTM3, L1CAM, SLC26A2, KRT19, KRTAP2-3, TUBA1C, CRYAB, PLAU, STMN1, CCN2, PXDN, GRB10, UCHL1, ACTN1, TUBB2B, FN1, BHLHE41, FSCN1, OGFRL1, MACF1, MARCKSL1, MAP1B, DLG1, AKAP12, FBLIM1, VIM, ITGA3, ENAH, TGFBI, YWHAG, SVIL

Column: 41467_2020_15155_MOESM3_ESM.xlsx-8-Unnamed_0
Caption: that the tumour organoids generally resembled the parental tumour tissue (Fig. 2a; Supplementary Figs. **1**)  Supplementary Data 1
Genes (77): RPL8, ANXA2, EEF1B2, RPS5, MYL12B, RPL7A, DKK3, HMGA1, VIM, RPL35, PFN1, RPS2, TSPO, RPL13, RPL13A, RPS11, RPS28, TXN, UBA52, RACK1, RPL6, S100A10, S100A6, RPL37A, TMSB10, TMSB4X, PKM, C19orf33, C12orf75, LGALS1, RPL37, S100A11, CCND1, RPSA, RPL32, OST4, RPS19, RPL21, CFL1, FTH1, RPL27A, FTL, RPL23A, MYL6, RPLP0, PABPC1, GAPDH, RPS18, RPL38, RPL14, PPP1R14B, RPS23, PPDPF, SLC25A39, RPL28, RPS17, RPS9, RPS24, GSTP1, EEF1D, RPL18A, RPL10, YBX1, RPL11, RPL9, RPS15, RPS12, PPIA, RPL29, RPLP2, ACTB, RPL35A, RPL36, RPL10A, RPLP1, SH3BGRL3, RPS21

Column: 41467_2020_15155_MOESM3_ESM.xlsx-E88-Unnamed_0
Caption: that the tumour organoids generally resembled the parental tumour tissue (Fig. 2a; Supplementary Figs. **1**)  Supplementary Data 1
Genes (103): COL1A1, S100P, SEMA4B, CST1, COL1A2, ISL1, CDC42EP5, CMYA5, NOTUM, ST3GAL5, SATB1, SFRP1, UPK3A, CD48, GPX2, IKZF2, RHBDF1, EMP2, RAB15, UNC5B, KITLG, DDX3Y, KLF5, MMP1, SLC44A1, CD99, ITGA6, RPS4Y1, UCP2, CAST, DDIT4, DCN, CYP3A5, PSCA, COL6A3, NOX1, ID3, COL6A2, MYH14, SLC2A1, ASPH, S100A4, SERPINE1, BMP4, APOBEC3C, ATP8B1, DUSP4, TPM4, SHROOM1, ITGA2, LCP1, PARM1, CYB5A, MPZL2, ITGA8, ITGB4, MMP2, COL6A1, IER5L, KRT13, GATA2, P2RY1, EPHA7, TBX3, SULF1, FBLN2, FXYD3, CSTB, USP9Y, HSPB1, UPK1A, HOXA13, RAB25, PPP1R1B, SMCHD1, MGST1, S100A11, EMP1, PTP4A2, MSX2, DHRS2, RHOBTB3, LOX, GATA3, PLA2G2A, PLAT, PPARG, REN, SLFN5, ARHGAP23, FBP1, AHR, INHBA, GBP2, ID1, TMEM158, RGS2, GREM2, SYTL1, RNASE1, SLC38A2, SCNN1A, COL9A3

Column: 41467_2020_15155_MOESM3_ESM.xlsx-9-Unnamed_0
Caption: that the tumour organoids generally resembled the parental tumour tissue (Fig. 2a; Supplementary Figs. **1**)  Supplementary Data 1
Genes (354): ECM1, POU2F2, IGFBP4, ZBTB20, SMURF2, SNAI2, TPM2, SRPX, C1S, CCL2, TFPI2, ELK3, ENG, LOXL1, SEMA6D, CKAP4, LAMA2, TACC1, F2R, SYDE1, FSTL1, THY1, HEG1, ARHGAP21, TAGLN, MAP4K4, PDGFRA, FLNA, AKAP12, MAP3K5, MDFIC, BDKRB2, BASP1, DCN, ASAP1, PTGES, VEGFC, SAMD11, NID1, ACTB, ZMAT3, DCBLD2, GNB4, CRISPLD2, MT2A, C12orf75, EVA1B, DZIP1, NR2F2, CAV2, GREM2, HLA-A, NBL1, FBLN2, FAT1, MYLK, FTL, NT5E, STC1, HLA-B, ADM, CLEC11A, SEPTIN11, FBLN1, LOXL2, HPCAL1, INHBA, FSCN1, TUBA1A, SLIT3, QKI, PDGFRB, TRAM2, TWIST2, TIMP2, TIMP1, AHRR, PRRX2, PCDH18, COL6A2, HMGA1, COL6A3, MMP11, DYNC1H1, MMP14, EMP3, LMO7, TWIST1, GAS7, COL1A2, ANGPT2, SSPN, CLDN11, FN1, VCAN, SCUBE3, RND3, FBN1, SERPING1, SLIT2, PEA15, ANTXR1, CTSK, ITGA5, IGFBP6, THBS2, RSU1, MME, SACS, BDKRB1, NIBAN2, WNT5A, CHN1, LTBP1, PAPPA, BGN, CUL4B, TMEM158, DST, CREB3L1, GPR176, EFEMP2, COLEC12, COL5A2, PRNP, EGFR, DKK1, SH3BGRL3, CA12, CD109, PAX3, GNG2, MMP2, MYL9, LGALS1, EMILIN2, TNC, MSRB3, CALD1, AKT3, PLPP3, CPED1, HTRA1, GOLIM4, CCN1, SERPINE2, TNFAIP3, NFIX, COL13A1, CYBRD1, NTM, AK5, SH3KBP1, TLN1, MMP1, NAV1, KLF6, PSD3, GPNMB, TSHZ3, TXNRD1, RBPJ, SMTN, STMN3, COL1A1, IGFBP7, TUBB6, NRP1, COL3A1, SERPINE1, LRRFIP2, CAPN2, ENAH, PDE4DIP, CEBPB, SH2B3, TRNP1, RAB3B, PLOD1, BNIP3, CCDC71L, DKK3, FERMT2, DDR2, NFIC, ITGA8, TGFB1I1, TMEM200A, CEP170, VKORC1, PLIN3, FRMD6, WIPF1, COL6A1, PAMR1, ACTN1, LOX, PLAU, STMN1, RASD2, COL12A1, VGLL3, TGFBI, RASSF8, METTL9, MAP4, FILIP1L, EHD2, C1R, MXRA5, NR3C1, GAS6, PRXL2A, CRABP1, EMP1, MSN, SRGN, CXCL12, TUBB, VIM, ZEB2, PTPRN, CSMD2, MITF, SFRP2, A2M, CLMP, STC2, APPL2, LPAR1, CALU, GREM1, B2M, ZEB1, AHNAK, FGF7, NR2F1, TNS1, PHLDB2, LMNA, TIMP3, FGFR1, MYO1B, ACTA2, ITGA1, MAP1B, PRRX1, CD99, THBS1, PPP1R18, NAV2, LAMA4, HCFC1R1, EPB41L3, CYP26B1, NAMPT, SERPINF1, OXTR, RGMB, TMEM119, PALLD, CDH13, ZNF536, BMERB1, CD44, ANXA6, SEMA5A, SPON2, RAB31, APOE, EMILIN1, CCDC88A, MRC2, TMEM47, MFAP4, SGIP1, FAP, IFI16, MAPKAPK2, BDNF, TUBA1C, CD248, DAB2, MXRA8, MAP1A, MACIR, CTSL, EXT1, CXCL14, SLC7A8, PDZRN3, SYT1, CRIM1, ANXA5, POPDC3, KCTD12, ANPEP, DPYSL2, BRI3, FAM43A, COPRS, CAVIN1, ITGA4, SULF1, COL5A1, C14orf132, FOSL1, ANXA2, NPC1, STOM, SPARC, CAV1, SOD2, UACA, RARB, SFRP1, TEAD1, ITGB1, CCDC80, MAP3K20, CNIH3, RIPOR3, ACTG1, MYO10, UCHL1, PCOLCE, NRN1, LBH, MYO1E, TUBA1B, LAYN, CDKN2A, RNF152, RPS27L, AEBP1, MYADM, ZMIZ1, CCDC85B, FLNC, RAI14, CFL2, ITGA2, CD82, PXDN, HIP1, CDH11, GLIPR1, TCF4, ZYX, SERPINB2, RRAS, TMSB10, FHL1, CCND1

Column: 41467_2020_15155_MOESM3_ESM.xlsx-10-Unnamed_0
Caption: that the tumour organoids generally resembled the parental tumour tissue (Fig. 2a; Supplementary Figs. **1**)  Supplementary Data 1
Genes (123): SPP1, IER5L, HOXC10, PFKP, SPON1, CYS1, COBLL1, ADAMTS9, MGLL, GAS2L3, EMX2, ITM2B, CLDN1, SALL1, CXXC5, HIPK2, FRMD4A, GSTM3, MFHAS1, PTPN3, CLDN19, SEMA4B, ARL4C, SIM1, ITGB8, MYRF, DCDC2, HOXD10, COL4A1, UGCG, PCCA, HIF1A, CD24, PFKFB3, UTRN, MAP3K1, PLEKHA1, DPP4, CDCP1, LAMA3, PAX8, LAMA1, PLCB4, DBI, WFDC2, SPRY1, LY6K, TINAG, SERPINA1, OBSL1, AHNAK2, SLCO4A1, SAT1, SLPI, ENO1, PAX2, GLS, MRPS6, CLU, MECOM, SLC5A3, FXYD2, COL4A2, TMPRSS4, NEBL, ATP1A1, ZBTB20, LAMB3, ITGB4, MET, COL4A3, PCDH7, HNF1B, SLC26A2, ITGA3, PGK1, ARHGEF28, PRAME, POU3F3, NPNT, YBX3, HKDC1, IGFBP7, TACSTD2, FMN1, MALT1, IFITM2, PLEKHH2, PROM1, AXL, ZFP36L2, APP, LAMC2, MMP7, PTBP3, PTGS1, LNPEP, PPP2R3A, LAMC1, MAL, TFAP2A, BICC1, VCAN, LDHA, VAV3, COL4A4, CPM, SIM2, CRIP2, SCIN, CADM1, TMEM37, AIF1L, DCBLD2, DNAJC22, L1CAM, RNASET2, SLC2A1, DDIT4, CLDN3, LAMA5, EPCAM, LAD1

Column: 41467_2020_15155_MOESM3_ESM.xlsx-11-Unnamed_0
Caption: that the tumour organoids generally resembled the parental tumour tissue (Fig. 2a; Supplementary Figs. **1**)  Supplementary Data 1
Genes (41): COL2A1, PLK2, CKB, SOX2, PLA2G2A, HAS2, EFNB2, MPPED2, ARID3A, MDK, TCIM, MEST, SEMA3A, PARM1, IQGAP2, DSP, TLL1, IGF2, HMGA2, ALDH1A2, MEIS2, LAMB1, HNRNPA1, HEBP2, EPB41L2, PTPRD, ANK2, CAST, PEG10, LUZP2, FBN2, CLDN6, FOXA2, IGDCC3, CCND2, P2RY1, SHH, RBP1, ISL1, PROX1, LMO4

Column: 41467_2020_15155_MOESM3_ESM.xlsx-12-Unnamed_0
Caption: that the tumour organoids generally resembled the parental tumour tissue (Fig. 2a; Supplementary Figs. **1**)  Supplementary Data 1
Genes (108): FABP5, CAPS, UCP2, CRABP2, BTG2, CAPN8, PDLIM5, ASAH1, ORMDL3, PSCA, PTP4A2, DUSP16, SCD, CSTB, EMP2, TMEM154, DUSP2, LIMCH1, ALDH1L1, SLC12A2, RPS6, CTSD, ABCC3, EHF, LRATD1, S100P, ALDH1A1, CYP3A5, ZNF175, BLTP1, CST1, TNFAIP2, FABP4, S100A14, CRAT, BMP4, DHRS2, UQCRQ, RAB25, CYB5A, C3, LCN2, ATP8B1, EFHD2, MGST1, RAB27B, UPK3A, EPHX1, BCAS1, RGS2, PRAC1, SERINC2, KRT13, CMYA5, SCNN1A, PPARG, TNFRSF21, S100A6, TSPO, SHROOM1, S100A4, NDRG2, DAP, CD48, INSR, DOCK8, IDH1, NQO1, EPHA7, GPX2, PLAT, ERBB3, NOX1, LXN, AIG1, REN, DUSP4, B3GNT7, BHLHE41, GBP2, GATA2, RNASE1, MLEC, MARCKSL1, CTSH, RAB15, MYH14, QSOX1, ABCG2, SMCHD1, KRT7, TMT1A, GDE1, SMIM14, ST3GAL5, BCAT2, SH3GLB2, GATA3, UPK1A, FBP1, ATP1B1, S100A11, PLPP1, COL9A3, ANKRD9, ECHS1, PGAP1, FXYD3

Column: 41467_2020_15155_MOESM3_ESM.xlsx-E80-Unnamed_0
Caption: that the tumour organoids generally resembled the parental tumour tissue (Fig. 2a; Supplementary Figs. **1**)  Supplementary Data 1
Genes (140): AGR2, SERPINF1, ARID3A, TCF7L2, SLC4A4, EPRS1, HNRNPU, SLC19A3, ID2, FABP1, H4C3, CKS1B, IRS1, HSD17B11, FOXA2, MEIS2, HPN, APOE, AFP, CP, LTAP1, SERPINA5, SALL4, AGTR1, PDE11A, MTTP, RAB3B, ERBB3, APOC1, TOMM20, GPC3, FN1, FADS1, AHSG, LMAN1, MSMO1, GLUL, KCTD3, RALGPS2, TTN, DUSP5, RBP4, IDH1, ZNF281, CDH17, GOLIM4, NR5A2, FGB, TRIM71, ASGR2, ARHGEF2, ARID4B, KDM5B, F2, GNPAT, ARFGEF3, CDK18, SMC4, BEX1, GFPT1, LGR4, APOA2, ARF1, IGDCC3, DLK1, TOX3, VTN, AGT, CENPF, DSG2, APOB, FAM89A, MUC5B, IGF2, EDEM3, POGZ, TACC1, FGG, VPS13A, PRRC2C, NR0B2, TOP2A, RPS6KA3, GPRIN3, LPGAT1, PKDCC, NUCKS1, FDPS, ASPM, FASN, DUSP9, ALB, TF, PEG3, MYRF, ADGRG6, CEACAM6, NID1, HMGCR, TM4SF4, C5, SEMA4G, S100A10, IQGAP2, DUSP6, SERPINA1, COL2A1, S100A14, F5, IPO9, GOLM1, HSP90B1, ASH1L, HMGCS1, A1CF, TTR, HMGA2, VIL1, TPR, CFH, CKB, TMEM176A, ZFP36L2, TOR1AIP2, ONECUT2, TMEM176B, SLC7A2, SPINK1, RAB4A, IGF2BP1, SERPINF2, AMBP, ATP1B1, SMC3, LAMA1, CD302, CCDC175, ITIH2, SCD, CD46

Column: 41467_2020_15155_MOESM3_ESM.xlsx-13-Unnamed_0
Caption: that the tumour organoids generally resembled the parental tumour tissue (Fig. 2a; Supplementary Figs. **1**)  Supplementary Data 1
Genes (91): HLA-C, DKK1, CFI, S100A11, CAPN2, FRMD4A, ID1, RAB3B, SPP1, CD9, BACE2, CD44, CRIP2, IGFBP3, CD47, CA12, ID4, AKAP12, NFKBIZ, LIFR, TPM1, HABP2, KCTD12, DNM2, TSPAN1, SYNE2, IGFBP2, LITAF, CDH3, TSPAN3, EZR, MUC1, SCIN, SEMA4B, KLF5, CRABP2, CEACAM6, ELF3, TXNIP, EPCAM, ASPH, DNAH5, P3H2, CLDN3, FMN1, PAX2, CD55, RAB11FIP1, SPON1, SLFN5, SLC44A4, CFH, IQGAP1, RUNX1, ERBB4, HOXD10, JUNB, CLDN7, AGR3, PTBP3, MUC5B, AGR2, GUCY1A2, TMC4, LAMB3, S100A6, IGFBP7, NRP1, MMP7, SOX2, PTPN13, SCNN1A, PKM, WFDC2, EGR1, ARL4C, HLA-B, ZNF503, SIPA1L2, TIMP1, GPX3, MUC5AC, TMEM176B, TRNP1, COL4A2, POU3F3, ATP2B4, ARFGEF3, B2M, SAT1, FXYD3

Column: 41467_2020_15155_MOESM3_ESM.xlsx-14-Unnamed_0
Caption: that the tumour organoids generally resembled the parental tumour tissue (Fig. 2a; Supplementary Figs. **1**)  Supplementary Data 1
Genes (42): SERPINA1, DUSP9, CCDC175, VTN, APOE, MAN1A1, ASGR2, TF, IGF2BP1, LAPTM4B, MTTP, PEG10, NR5A2, APOC1, IGF2, AGT, BNIP3, TTN, MBNL3, COL5A2, PRAC1, PAH, A2M, DUSP5, IGDCC3, PDE11A, DLK1, NID1, PEG3, SLC19A3, ITIH2, APOB, F2, AMBP, FN1, AFP, A1CF, SERPINA5, APOA2, GPC3, FGG, RBP4
